Paper: PMC11994542
Gene lists read by software from the paper's tables and supplementary files (Rummagene). Names were converted to human gene symbols, whatever the organism studied; row order is not kept.

Column: qims-15-04-3123.nxml-Table_5-Gene
Genes (6): SLX9 TENT5C CDC42EP2 HSDL1 TIMP1 E2F7
